Paper: PMC7503938
Gene lists read by software from the paper's tables and supplementary files (Rummagene). Names were converted to human gene symbols, whatever the organism studied; row order is not kept.

Column: molecules-25-03919.nxml--Target_Gene
Caption: (Z’-score < 0.5) for this RA. There were 18 targets shared by both methods (**Table 4**)  Putative targets of RA identified by PharmMapper and DRAR-CPIANXA3SRCFGFR2GSK3BCSNK2BYARSLCKEPHA2SYKMAPK14RORACRABP2PPP1CCMETAP2MMETTRMETKDR
Genes (18): CSNK2B, MME, GSK3B, SRC, TTR, ANXA3, EPHA2, MAPK14, METAP2, YARS1, LCK, RORA, FGFR2, CRABP2, SYK, KDR, PPP1CC, MET
